Paper: PMC8710082 (part 3 of 5)
Source: Rummagene, which extracts columns of genes from supplementary tables. Genes are given as human symbols even where the study used another organism, and not in the table's order.

Column: NIHMS1753345-supplement-MMC4.xlsx-Table_S2-Unnamed_1
Caption: 3. We presented the significant DMPs ranked by p-value with their annotated genes in **Tables S2**
Genes (1817): SMPD3, PRXL2B, VCPKMT, FHAD1, CDCP2, FOXA2, SLC22A15, VXN, CFAP184, ESF1, ADI1, TRIM27, BPNT2, PLD3, SYDE2, LRCH3, ITSN2, ASPSCR1, RPL10A, PSMG3, QTMAN, DEF8, GSR, CIAO3, SLIT1, PPIC, RAC1, SPATA2, C1QTNF4, CABIN1, CUEDC2, NFATC1, MCM3AP, SENP3, GOT1L1, ESR1, ITIH3, PIAS1, TSPAN1, SIX2, SERP2, TNPO1, ACE, ADGRB2, ECEL1, ATP11A, SZRD1, TBC1D2, HYI, EGFLAM, TRIM65, PPFIA3, BICRAL, KDELR1, APPBP2, PSPH, DNAJC8, PRPF40B, GPR132, HAGH, KCNJ15, MPRIP, LMO7, NUDT9, KIF21A, INTS12, ZNF774, SMAD4, GPR158, PPP2R2B, FLOT2, UBE2G1, NDNF, HIPK2, CHRAC1, PSKH1, POMGNT2, ZNF280D, TRIM17, HMGA2, SMYD3, DGKD, USP43, FLCN, CCDC9B, ENOX1, BACH2, EIF4E2, PARP15, SMIM19, DLL1, PAX6, CPLANE1, MAP3K20, GTPBP1, GSTA4, HSPA4L, CCNA2, RXYLT1, PIM1, KLHL29, RNF144A, WWP2, LTBP1, TCP1, OR5B12, NCOR1, PACRG, MEX3B, TGIF2, AHCY, CCDC88A, GLDN, ADARB2, PIGX, NCLN, PREX1, UGT3A2, GFI1, APOE, NOTCH3, CDH12, HOXA10, GABRG3, HIPK1, OLFML2B, C14orf93, HNRNPH3, WNT10A, DUSP10, BAHCC1, EIF3B, TRIM15, TNFSF14, SP3, TMEM115, CYSTM1, ZBTB44, ELMO1, CPSF6, ASCC1, TSPAN31, SH3BP5, ASAP1, CEP44, DAPK3, TFPI2, RFTN1, RTN4IP1, MRPS6, GPR27, LMBR1L, PAX9, ZNF561, EFCAB13, TMEM44, ARHGAP12, GALNTL6, ZNF423, PARD6G, ALKBH5, DTNBP1, IQCN, SMDT1, SLC25A12, GPS2, MEMO1, NEDD9, GPAT4, SMARCAL1, ZNF425, HIVEP3, OSBPL7, STIM1, PLEKHM3, CHST11, EXOC4, STRN3, NFKBIA, GSK3A, RARS1, ANP32B, TBL2, ABAT, ZKSCAN3, KCNIP1, RASA3, TGFBRAP1, SNCA, METTL3, HAS3, BMP4, H6PD, NOTCH4, DDA1, EBF3, ITGAM, ZNF649, OPCML, RWDD1, CCN6, AASS, MARVELD1, COBL, RAB8B, MGAT1, REST, STX1B, GALNT7, ANKRD24, XRN1, QRICH2, CYB5R2, LSM2, CYGB, RUNDC1, GATA6, KIF3C, RNF187, KIAA1549L, REEP2, ZDHHC14, EVPL, SCARF2, ARHGAP10, SLC1A4, PANX2, HOOK2, ZNF174, FITM1, TP53AIP1, PDE5A, H2AC19, TMEM213, KAT6B, SLC23A2, PTPRO, MRPL30, ARHGAP9, ATP1A3, RORA, PACS2, TFAP2B, SIVA1, TMCO4, TRMT44, ST8SIA5, SHROOM3, LGR4, ESRRA, TTC1, MFAP1, NFKB2, PPP2R3C, RCC2, CEMIP2, TRIM39, RAB30, COXFA4, HRH3, EPHA2, FLRT2, JPH3, HLX, JAKMIP1, EIF1, ACOT7, CYP11A1, RSRP1, KIF26B, AMOTL1, FAN1, CNPY2, TMEM109, GABBR2, APLP2, SMOC2, TMEM54, MIER2, ATL2, ATP6V1G2, C1orf122, NTM, LDB1, IKZF5, BATF, SLC49A4, TMEM63C, LDB3, DNAAF5, ZBTB10, UBE2J2, UNKL, YAP1, DCAF15, LRIG1, DLG1, PHF21B, ZACN, CAPZA2, RBPMS, KCNF1, THAP8, CADM1, NGLY1, PRR5-ARHGAP8, SCGN, SORBS3, INKA2, PRR12, EPHB6, RB1, ARL15, CHST13, DENND1B, FAM124B, STC2, TBX5, KIF26A, ESYT1, ZGLP1, ADGRG6, SLC45A3, PTGIR, CTU1, FGGY, ZNF134, SLC15A4, PHPT1, OR4K5, PSMB3, ADRA2B, ZYG11B, DHX16, MNX1, G3BP1, SLC71A1, PLXNA4, LYRM7, ADGRB1, METTL18, OLFML2A, RWDD4, GUK1, PCGF3, ZNF438, ZNF284, PCBD2, KSR1, SFR1, LRCH4, ACBD6, CLDN3, CLEC4G, LBR, GNB2, TGIF1, CHSY1, SLC7A1, NTN1, SCARF1, SEC16A, DAB1, SFPQ, PHF13, MFSD12, PPP2R5B, SKP2, SLC38A8, ZC3H12C, TAP2, DNAH17, FNDC3B, HPCAL1, ITPR3, DLX2, FBXL18, SNF8, PMP2, VASH2, SPMAP2, COG1, KCNK1, SPTBN1, TFF2, NIBAN2, RCVRN, ACADS, CLVS2, PCSK6, AHCYL1, FER1L5, ZNF343, CYP2W1, SQLE, PKIA, SLC29A2, THRAP3, MTCL3, CYP2R1, CFH, ST7, CHD9, RTKN2, CLIC1, CPN1, NTNG2, ZMYND15, SPDL1, CIMAP2, NRXN3, ST6GALNAC3, LRRC49, AIRIM, CACNA2D4, SEC24C, ABHD5, RC3H2, TTLL8, SIGIRR, ADGRL1, TOM1L2, PAX3, RASGEF1B, PARP12, TAF8, IRF2BP1, RIMS3, MELK, XPNPEP3, MTR, TEX2, ECHDC1, DVL1, DNER, RBFOX3, OLIG3, AGPAT3, MTCL1, KAT6A, C6orf47, ABLIM3, AP3B2, SLC27A3, BORCS6, FGF3, LAMP1, SPAG4, GSTM5, MAP3K9, ZNF585B, SETD9, NRP2, C5orf46, DHDH, TBCD, ADCY5, NAGS, RSRC1, GPER1, SFMBT2, IFT140, CDC42EP4, PLA2G6, HS3ST2, MTHFD1L, VPS16, KIF5C, RNF126, INTS3, CRIM1, OR5A1, OGFOD3, ADAM8, CPLX2, CNTFR, TMEM240, NCAPD3, CSNK1G2, RAPGEF4, USP40, DIAPH1, PBX2, RUNX3, DKK1, TSPAN18, NACC2, MTRES1, SHMT1, IGSF10, KLHDC4, PPP5C, PSD3, PRRC2A, ATP5MG, CACNA1E, GALNT2, HECW1, PCSK2, TMEM117, ZNF653, GSAP, TIMM13, MCUR1, RETN, RIOK2, ZNF770, SNN, MCFD2, TRIO, TCERG1L, JAKMIP3, AMBP, CLRN1, MFHAS1, FCRL2, DCUN1D3, NEUROG1, ARMC9, GRM2, RAB14, SLC35H1, ARL8A, DPYSL2, STK11, S100P, CHMP2B, XPO7, H2AC6, BMP7, TMEM127, PXN, OSBPL8, COL12A1, HES1, ATP2B2, SLC45A1, TTYH3, LRRC8B, THSD4, DDX10, PARD3B, MMADHC, CDX1, PHRF1, LDLRAP1, KLHDC9, PFKM, LTBP2, RTN4RL1, RNASEL, FOXD2, ITGA9, NCOR2, ACSF3, ADAD2, GAR1, SYNE2, PRR14L, FAM110B, ANKH, KPNA6, DNAAF19, SHANK2, ARID1B, LZTR1, SKIL, CTNND2, ZNF408, WDTC1, IRAK4, PLEKHF2, FARP1, MGLL, NAPA, SYTL1, CALY, ATG7, CBX7, NRN1L, DHCR7, CYP2F1, TMEM270, CDNF, ATG16L2, AHCTF1, VSIG10, OPTN, TRIM10, RAD9B, RAB4A, MYPOP, DOCK2, NRBP1, TFAP2A, CDC50A, DPEP1, PTPRN2, TCF3, TMEM223, FAM110D, NDST4, POU3F2, PRKCQ, KDM4A, TLE5, PLCG1, NOTCH1, SOCS1, NLRC3, ADAMTS14, MYT1L, WNT7B, DNAJB6, LASP1, TRPC6, PLRG1, SEC14L1, PEBP4, CLDN17, FAM81A, SKIC2, PPP1R11, PRKAG2, TGFB2, EPHA8, RPL13, SESN3, TUBB1, MAP4K1, RBP1, SIX5, TM4SF19, GCOM1, MYADM, ZNF488, PPL, VDAC1, POM121L12, LMTK1, ACSL1, SIPA1L1, AHSG, PLCL2, HES7, CTPS1, DNAJC14, CITED4, VPS52, POLH, KPNA2, GUCY1A2, RSPH14, CABLES2, SAP30, MEN1, ETNK2, CDKN1A, SLC16A5, SLC4A8, HNRNPR, COL9A2, FAM53A, UBALD2, FBXL17, CPZ, LAG3, RASSF5, PSMD8, FAM178B, BARX2, ARHGDIB, SH3RF3, JAG1, RASSF1, IL15RA, GPRIN3, NADK, ADORA1, SLC25A13, CACNA1B, TTC23L, QKI, C19orf53, ZIC1, TTLL7, OTOF, FBXW4, OTUD7B, FBRSL1, MIB2, TAF1B, MOBP, MEGF11, ANO10, AP5Z1, DNAJC13, CUTA, PPP2R5C, NPTXR, NAA16, SYT5, BEST4, SGK1, TPGS1, B3GNT3, EXOC3, SLIT3, EAF1, ADAM10, AP4E1, MTHFD2L, LEMD3, SCD5, PLEKHG5, FIGN, NCOA5, SIL1, VSNL1, PUM1, PRR16, VTI1A, COL11A2, APEX1, ACTR8, VIPR1, WDR5, CASP9, FKBPL, C18orf21, SLC35C1, IL17RD, PHAF1, FNIP2, IL20RA, NMT2, ARHGEF2, FRRS1, PLCL1, ANKS1B, SCP2, ZDHHC1, NKX3-1, MVB12B, CLC, EP300, ITGB5, DNAJB1, GPR160, SNX20, SLC18A2, GDAP2, PGGHG, MYO1F, DHX37, RTN3, ABRACL, ADAMTS17, EVX2, RBFA, ZFYVE28, NPM1, NCOA3, GAK, LATS2, TOLLIP, ZFTA, P4HTM, GSE1, NGF, RSPH9, PNPLA6, NLRC5, SETD1B, PAPPA2, CAMK1, RPL24, SIRAL2, PNISR, NTRK3, CTNNB1, EHMT2, GTF2H1, CARHSP1, MTARC2, EBF1, RGS8, FCHO1, COG5, KDM6B, MTERF4, NCEH1, BLOC1S1, KRR1, THAP5, OBSL1, TTC4, PANK1, GPR45, ZNF14, FHOD3, SLC25A41, IL12A, PTK2B, ATP5F1A, GNG7, PRIMPOL, PPA1, TTC22, SLC2A13, ZNF684, TBC1D15, SPATA4, AHRR, SH2D7, CHST15, ZNF367, MRPL33, ITGB3BP, FRAT2, MTA1, PPP1R9B, EIF3A, OR4A15, PDE11A, PPIL4, GIT1, GINS1, KCTD21, DCXR, NPR1, NRXN2, NEO1, CD247, SRXN1, ACLY, LEMD2, MICALL1, BEND3, TRRAP, DCAF11, RPH3AL, JOSD1, TRPM5, SPIDR, ERC1, UIMC1, ATP9B, MAP4K4, ZNF613, BRPF1, GRK7, CYP27B1, KDM4B, CLASP1, PTGS1, CHGB, UTP6, RPP38, FLYWCH1, TEDC2, RPL36, ABI3BP, INO80, TIMM10, BTBD7, NOCT, COL9A3, CYB5R3, P4HA3, GPR137B, FAM204A, SCYL1, ARHGEF3, SH3TC1, IGFN1, SIRT6, PDP1, CDH23, AUTS2, MIGA1, EXT1, RHPN1, SSU72, CELF2, DMPK, SRCIN1, JOSD2, AFTPH, NXN, IL23A, ZNF513, ASRGL1, LYN, PER1, NPC1, MEST, KCNJ5, RAB11FIP3, TSC22D1, AHDC1, ABCG1, ZIC4, ZNF512, CRAMP1, MMD, ALKAL2, MSC, STAG1, CCDC15, TALDO1, CBX6, PRMT2, DLST, RPTOR, FXN, PITPNM1, CSRNP1, CALHM2, SHC4, RASGEF1C, KNDC1, CLK1, C8orf76, ANXA2, EN2, TARS1, CALCB, SLIT2, NKIRAS1, SFXN2, RAD23B, GRB10, OTUD3, ORAI1, PALS1, GRIN2B, DENND2D, TNRC18, DOK3, GPATCH4, ACAD10, CYFIP2, LAMB3, CLDN11, CZIB, TBC1D24, NXPH3, AIPL1, PRIMA1, CORO1B, ENTPD4, SPAG17, PRF1, CCDC61, ZNF608, AFDN, ZNF598, LINGO3, DSEL, CYB5D1, GNAS, MCM5, PITX1, MROH6, FLRT1, NOG, PIP5K1C, CCNI2, GRAMD4, HOXB3, MORC1, HCN1, TARBP1, ARIH2, CFAP20DC, CDK4, CARD14, REEP6, DNAH2, PGM2, LUC7L2, BTBD19, C4orf46, THOC1, DYNLL1, CENPB, FEM1A, YWHAE, FURIN, ENTREP2, FSD1L, ATP23, WDR77, RHBG, ECE1, NSRP1, CCHCR1, CMTM2, MRPL23, FGD5, HSPA1L, UNC5A, GDPD5, KCTD5, DNASE2, GPANK1, KRTAP5-9, CORO1C, PDE6B, ELFN2, DHODH, WSCD1, PABPC1L, PROKR1, SACM1L, DOCK9, ASCL2, CCDC28B, EIF5B, CNNM2, RHOU, CELF6, TRIM25, TBKBP1, DIP2C, FAM124A, KCNC4, AGXT, ZFPM1, GTF2F2, PTX3, PHTF2, NCKAP1L, CSMD3, PSMB9, DDO, ODF1, PPP2R2D, AGPAT1, BTBD17, ITPKB, RUBCN, PRR19, EPHB1, TDRD6, PGR, MAD1L1, DNAH3, MCF2L, MAST4, C2orf15, CLEC1A, TFDP1, MACROD1, PAPSS2, HEY1, MBP, RASD1, MBD2, CAND2, DOK7, MARCO, TTLL10, BMAL1, CYFIP1, PPM1F, SGSH, MLLT6, COLGALT2, LRP2, CIT, ZP3, PRDM2, DRD2, ZNF487, ISOC2, B3GNT9, NGEF, NDRG4, PLSCR1, CCR10, CTBP2, UHMK1, SLC26A7, ADCK1, SLC9A3, MAPK13, TRAPPC9, FGF12, SLC9A1, SCAF4, GRIP2, PLXNB1, MESP1, TBC1D16, POLM, USP13, PDZD2, GTF2A2, HDHD2, SSH1, NID1, ADD2, EVC2, NDRG2, WASHC5, ANKS1A, SVBP, GRN, GJB6, VCF1, MAP2K2, TTC14, LONRF1, AKIP1, ADAR, NRCAM, EIF3K, ALS2CL, ESD, ABCE1, CTCF, CDK17, NPAS1, RABGAP1L, STEAP2, SKAP2, DERL3, TPM3, IGFBP4, IFT43, RBM38, IL17RA, DMP1, MKX, SIKE1, TENM4, ALKBH4, RAD51B, ZNF365, AK7, GANAB, CIMIP1, SDK1, WNT4, STAT5A, RYR1, NKX3-2, SULT2B1, RGS12, HDAC4, PRELID3B, RGMB, SOX17, SCAND1, HNRNPM, FBXL15, PRUNE2, RHOT2, ZNF350, MTA3, NRN1, DOT1L, MORN1, MPZL1, ZNF683, WNT3, TSR3, DUSP5, ZDHHC2, PEX11A, CROCC, QSER1, AGGF1, MGRN1, BIN3, GRP, SART1, MRPS15, EEF1A2, SH3RF1, CLSTN3, WDR82, TRIM8, RAB3IL1, DRC1, HEXIM1, PKNOX1, FOXK1, FAM227B, GSN, VPS33A, AKAP1, HOXC13, NOM1, RBSN, CCDC88C, SIM1, ZFP69, ZNRF4, PCBP2, ADAM32, SCD, MRTFA, GMPS, OLFM3, EEF2, UBE2C, SPTBN4, DDR1, JADE1, CEP72, PPID, TBR1, SMURF1, TCF25, DNAAF8, PLB1, TMEM266, CAPN15, ADAMTS10, DCP2, GOLGA3, ANKRD33B, FPR1, UNC93B1, ACBD3, TYSND1, DYM, PRRT4, MMD2, IGSF22, PPP6R3, ZNF337, MYCBPAP, BRD8, PARN, EGLN2, SEBOX, OGDHL, ATP2B4, VGLL4, ZEB1, TPP2, ATG14, TRAPPC11, ZBTB46, SGCE, CEP120, TRIM35, TMEM161B, SPHKAP, PTPRK, GNA12, GABRA5, FMN2, PYM1, CMTR1, OTUD4, TNIP2, KCNK2, AKAP8, SLC29A3, STAT2, TRPM2, SORBS1, ZMIZ2, ATOX1, DHX33, KRAS, KIAA0753, NEMF, DSP, DACT2, CTNNA3, TICRR, L3MBTL1, GAPDHS, ADAMTS7, SLC1A2, MYL12B, DEDD2, SLC25A38, RUNDC3A, KANK3, RUSC1, RBM42, STKLD1, PSMD9, PPIE, ZNF311, WDR88, OR5D16, TSNARE1, IFT70A, BBIP1, TGFB3, PTMS, LAMA3, MMP7, ESPL1, RP9, TNPO2, NSUN6, UCP2, POU3F1, MYEF2, SCAND3, GAB2, CABP2, TFRC, ARID2, PSORS1C1, PRDM11, ADGRL2, FASN, KDM2A, ANKRD13B, MTFR1L, JRK, INHBB, CACNB4, TNKS, IGFBP2, SEMA3C, MGAT5B, COLEC11, BCL11B, RPRD1B, KCNQ2, NDRG3, PTCH1, NAV2, DGLUCY, TNXB, DENND2B, GRINA, NICOL1, TRAF2, ERLIN1, ARFRP1, ZBTB2, RBM33, TENM2, ADGRA2, ZNF219, ZCCHC24, TRIM29, LIMD2, CNOT11, STX3, C2orf80, RPIA, CDH13, NCDN, CFAP46, ANKRD26, LRRC45, CACNA1H, THAP2, HARS1, ZNF787, CDHR2, IFT38, FMNL1, CHAC1, TPPP, TMEM62, ANKRD27, CD2AP, PTP4A3, SMG1, ITGA1, IPPK, PRKG1, DOCK1, FAM168B, SYNDIG1L, SYCE2, ERICH1, OGFRL1, RIN3, ROMO1, EPN1, PCDH20, TSPAN12, FAT3, TMEM50B, PAQR6, KDM5A, WDR27, GUCD1, SQSTM1, NUFIP2, SLC6A6, CNNM1, GSS, EIF4G2, SEMA4B, TP53I3, B4GALNT4, SMG9, MAGI1, ZNF831, MLLT1, RAB1B, BTF3, IAH1, PDZRN3, PRKCZ, PRR15L, CCNY, EZH1, RPS23, SLC9B2, SLCO3A1, LPP, RIC1, RTN2, AMFR, ARHGAP26, HNRNPA2B1, KHDRBS3, MME, HPSE, KDF1, UBOX5, APC, LRRK1, XRCC5, SASH1, EMCN, ALCAM, PAXBP1, NKX2-6, PFKL, TRMT1L, FGF5, PAG1, TCEA2, PDLIM5, CAST, C1QL4, SLC38A10, CDAN1, SLC17A4, RNF43, ATXN7L2, EPAS1, CELSR1, HOMEZ, BRINP3, MPO, CD300A, GRK4, TAF13, LRRC4B, GOLPH3, ABLIM2, RRS1, UBE2D3, SCLY, NR4A1, ALX3, FZD8, STX2, PNKP, TXNDC16, ABI3, ENTPD1, ITGA3, PROC, CDK5R1, KRABD2, PDK2, MUC21, HM13, AGPAT5, RNF207, PFKP, NAV1, LRP5, RIPPLY3, NFIC, CAPN11, LCN10, RRAGD, SAYSD1, ANKRD35, MCRS1, KMT5C, KCNIP3, TCAIM, USE1, PPP1R15A, PDGFD, CTTN, GINS2, C1orf35, RPLP2, ZSCAN2, IFFO2, EPHB4, PCDHA2, STPG4, ZMIZ1, FBLN5, ASPH, ST6GALNAC2, BBX, TTBK1, RPS6KA4, ATCAY, PIEZO1, MSI2, GALC, MRGPRF, LSP1, FITM2, ZNF875, ITGB4, GNPDA2, CYP2J2, TDRD12, RPS6KA1, PRDX6, TTBK2, MST1R, PDE2A, CRISPLD1, TMEM79, OPLAH, FAM3C, PC, MTMR11, PES1, ADAMTSL5, BORCS7, SNTG2, TRAPPC6B, SPG7, IRF2BP2, FOXG1, PPP1R3C, DNMT3A, GLS, MYCN, BUD31, LCOR, NUBPL, CD63, PBLD, SEMA3F, PYGB, IL1RAP, DLGAP3, LRATD2, ENDOD1, TBC1D10B, IGSF21, ZC2HC1C, CEP170B, APOC3, TEX264, PLEKHM2, MZF1, NSMF, HIF1A, PSMB8, TPI1, BCAS3, RDM1, STK39, LYST, CCN4, CCRL2, PXDN, IGFBP6, WDR91, USO1, DCTD, IGFBP5, SLC39A11, CDKN2D, MICALL2, TECTB, KIF2B, PDIA5, AMZ2, GNRH1, MCM8, PROM1, GBA1, RNF213, IMMP2L, NDUFA5, MSTN, CTH, TNNT3, RCL1, MLC1, B3GNT8, FGFR1, MAFG, RERE, SPSB1, ARFGAP3, CHLSN, FAM184A, FAM50B, INPP4A, TRIM6-TRIM34, FAM53C, C11orf71, RPS6KA2, ZNF469, LPCAT1, LCA5L, TADA1, CDKN1C, KRTAP19-4, ADAMTS2, MYL2, ITGAE, H1-6, CAV1, FGR, DSE, TMEM254, MVP, DNAH10, SLC5A10, SMTN, SLC12A7, ITPK1, DAGLA, SLCO4A1, LTB, RASSF8, KRCC1, VAT1L, SLC25A29, SLC17A6, STOX2, HGF, GALNT9, RAB18, PDIK1L, PRR13, ZFAT, ABHD17C, TCF7, SPINT2, CARS2, B3GAT2, PFDN6, CYB5D2, ZBTB14, ACTR6, TMEM94, SLFNL1, PTPRQ, CAPS2, CIDEA, GAB4, IGFBP3, ZHX1, CCDC92, MAPK15, KCNQ3, TPM1, TXNRD1, ABCA1, POFUT1, ZNF512B, LARP1, OLIG1, P4HA1, IL12RB1, PIK3R6, TIGD3, VGLL2, TTC7B, C10orf90, SYCE1L, RMP64, CFAP299, MYH9, BRIX1, KLC3, SPECC1, MUC5B, CAPRIN1, AEBP1, SNTA1, ARVCF, GABRA4, CNBP, C3orf52, PKHD1L1, FPR2, PBX3, KCNT1, NPM3, NFATC2, ACSL5, PPT2, TNFAIP8, IMPA1, SP100, LRP2BP, ACVRL1, CTXN1, CIB3, ARHGAP45, ALKBH1, IGSF11, SETBP1, SAMD14, MPV17, KLF5, BIRC3, MAPK8IP3, TXNDC15, NXT1, AAMDC, PCDHGA4, SYNM, PRDM16, TRABD, UGP2, CLSTN1, CLMN, MCM2, ERI3, IDUA, APOA5, MEGF9, SPON1, SP6, AMN, NSMAF, PPP4R2, ATXN1L, STMN4, DNAJC5B, LRRCC1, KCND3, TERF1, ASIC1, FASTKD5, CALD1, PTH1R, IL21, ACER1, MAFA, CACHD1, WNK4, NCK2, MAMDC4, BTBD10, TMEM201, CALM2, BAIAP3, ZFP1, PROK2, CLBA1, COL23A1, HMGB4, DUSP4, DGKZ, NTSR2, KIF3A, CENPW, CUL9, CLDN5, FBXO44, IGFL1, ZNF223, H3C8, EXOC3L4, COL4A2, EHBP1L1, IGF2BP3, FIBCD1, RPL31, RFX2, KLHL25, AP2A2, TSPAN9, SOX4, PRR5, SLC43A2, CSMD1, RNF168, DYSF, RPS3, GTF2IRD1, IFT88, CFAP276, SLC8A3, GRIK3, COP1, RFX1, MDGA1, GRIN1, FOXP1, ZNF45, CRADD, BNIP2, CAGE1, SMARCA2, TPM4, BTBD1, ZFP57, ZNF593

Column: NIHMS1753345-supplement-MMC4.xlsx-Table_S3-Unnamed_1
Caption: 3. We presented the significant DMPs ranked by p-value with their annotated genes in **Tables S2**
Genes (283): ADRA2A, CDH4, NLK, UBXN8, RSRC2, SEC31A, RETREG3, BCL3, LRRC34, WIPF1, CNR1, RFX4, ANKS1B, SORT1, PRKAB1, MPC1, RGS5, FOXK2, DLG1, CDC25C, MUC4, INTS5, PCDHGA4, HPGDS, PRDM16, PI4KB, PPP1R11, MACROD1, INTS12, MAD2L1BP, COLGALT1, VEGFB, BRI3, PRR23B, FBXO11, OSCP1, QSOX1, TFAP4, TFDP1, PRDM6, SNTB2, WNT3, STING1, MRPL17, BCL11A, MAP4, NELFCD, TFAP2A, KLF9, MORN1, PSMC1, ATM, DDAH1, KLHL5, WNT1, BAZ2A, KLHL29, SPDL1, ACSS3, SPAG16, ZDHHC14, PTGS2, IFI16, CSMD1, ETAA1, RHOF, ADAD1, MED13L, FLYWCH1, DESI2, GNG4, OTP, LMO4, GPATCH2, ZNF169, PTHLH, HLA-DMB, CMIP, UTP6, FOXK1, SHROOM3, SLC7A10, ABCB1, SLC41A1, VRK2, ONECUT1, NECTIN1, CYP26B1, TRIM62, SIRT1, NUDT16L1, SLC35D1, CBX3, APBB3, STYX, SMAD6, TXNRD2, PSMB6, SLC16A1, ABLIM2, PRDM11, PUS7L, LAMA4, TRNP1, KPNA4, BRINP2, MERTK, ZNF543, GK2, OCA2, IFI27L2, MTUS2, ZSWIM6, KCTD16, GMDS, ATP10B, STRN, SNTG1, NDUFAF4, EGR4, LEP, KLK4, SRRM2, COL23A1, RNASE4, GSTK1, VPS41, ZNF664, TEAD4, SCML4, KIF21B, CDH17, KLHL31, CRY2, ALS2, MICU3, KIF24, OSBPL3, SLC8A1, GNG8, MACF1, RRP1, SLC9A3, ATP11A, NCAM1, ALG6, ANTXR2, RASSF5, CDK6, WDR81, NSMAF, TRIM24, MEX3D, GFRA3, MIDEAS, ZSWIM1, KIF5C, ITGB4, TGFA, KCNB2, VILL, RAB32, PTCH2, NEXN, ASPM, DCAF5, KIF1B, SLTM, GAREM2, WFDC2, ITPKB, C5orf58, VAPA, BICDL1, FMNL2, ILKAP, CRYZ, HRC, CCNDBP1, USP25, NAT10, HSDL1, SNW1, TATDN1, FKBP3, ARHGEF10, RBFOX1, NDUFB7, EDN1, MAN2A1, SLC27A6, RAI14, EBF3, DYNC1LI1, RRAS2, POSTN, ANKRD44, SAMD11, REV1, AKAP12, ZNF181, PLEKHO2, MYLIP, PCBP3, TRABD2A, TASOR2, XRCC1, KRT34, CD3G, ERCC2, LRRN3, ATF6B, COG2, NOVA1, GBP4, MYOM2, IL17RC, SORCS2, FHAD1, TMEM42, KCNIP2, OR4K13, ADCY9, TRIM44, HAPSTR1, NCOA3, SNRNP27, PLCXD2, CDC50B, NR2F2, TRIM27, MEGF11, TMEM132D, TBC1D8, SLFN13, TMX1, DENND4B, PRMT9, TSLIG3A, MCM10, C19orf73, DEGS1, KLHDC9, NEK8, BEND7, PIGY, SMARCA5, WWOX, PRR3, SYNGAP1, MIPEP, ZNF529, ZNF24, GLB1L3, KHSRP, TSBP1, ADGRD1, UBE2D1, GSTA4, NRM, FYN, CBX2, MTNR1A, PEX19, PRKACA, PIK3R4, SLC30A1, DAP, NUDCD1, PRDM2, NCK2, STX11, LY6D, DPYS, C1orf198, SIRT2, NPTX2, IRF2BPL, PRKCG, ACOXL, ENPP3, ZC3H15, FAH

Column: NIHMS1753345-supplement-MMC4.xlsx-Table_S4-Unnamed_1
Caption: 3. We presented the significant DMPs ranked by p-value with their annotated genes in **Tables S2**
Genes (445): RASAL2, NEDD4L, SND1, RRAD, PEG10, CHRNB1, TBX5, CKAP2, PAOX, AK7, SOX7, HES5, PCDH8, ELMOD1, HOXB13, KCTD12, ZNF790, FNBP1L, BLOC1S2, MEMO1, SP3, ZIC4, TRIM26, CDC20, PRMT7, GDNF, MAP3K20, C1orf87, KAZALD1, TBCCD1, NWD2, RAB25, INTS6, FLT4, WDR27, SYNJ2, WBP1, CSNK1G3, EYA4, CD63, PPP1R8, EXOC4, CLCN7, MYOD1, SCLT1, INS-IGF2, PDCD7, GAREM1, UQCRFS1, ARHGEF2, R3HDM2, EPPK1, MAD1L1, MLLT6, CLDND1, MLXIPL, CCDC88C, AKR1A1, SLC38A4, ACTN3, RIPK2, DAGLB, ARID4B, TOR4A, REEP6, PLEC, TXNDC9, PDGFC, DERA, NTM, RAB8B, BMP3, GRIK3, MCTP1, ARMC1, PALM3, XPR1, ADARB2, KCNS1, TRMT9B, RAB21, DCAF10, NCOR2, WWOX, MXI1, PSMG2, NHSL3, CTBP2, ICAM4, HAPSTR1, NCOA1, UTS2R, UBAC2, SRRT, PTPRN2, WNT11, CHST3, NR2E1, HIVEP3, IFT140, ATP10A, ADRA2C, RTN4RL1, SV2B, SCARF2, AMOTL2, KRT39, ACYP1, SF3B1, IMPG2, SFXN5, PPARGC1A, BDNF, TLL2, ZNF396, STK32B, MAPK10, FTL, FKBP3, GNB2, DNAI3, NEURL1, DYNC2H1, ABAT, GPHN, NRG3, E2F6, TRIOBP, TMEM120A, C1orf35, KRT73, GATB, CILP2, MPZL2, OSCAR, ARHGAP44, TLE4, COL9A1, BNIP2, KRT222, ZNF660, KGD4, ATXN7L1, L3MBTL1, KCNJ5, ARFGAP3, AKAP10, DLX1, SLA2, ZNF419, COQ8A, NIPAL2, ZNF385A, IL1R2, U2SURP, ZNRF1, CHRNA7, MUC5B, VIPR2, HERC6, RXYLT1, AHDC1, MTX1, SRPK1, BARHL2, KRAS, ABR, PRMT8, FBXW11, NTNG1, RERE, ACP3, CLASP2, YWHAG, PHTF2, ACOX3, NPM1, CBX5, CSMD1, FAM184B, TIMM10, DYNC1H1, KLF11, LMO2, LEMD2, ZC3H18, CFLAR, SLC36A1, NRAP, TSPYL4, CCDC85B, SPIRE1, RICTOR, LELP1, AFAP1L2, RPS15, EHF, ANK3, MFN2, GNB4, MNDA, WHRN, PROM1, FGF17, CDC50B, PSMD2, SIM1, INPP5E, AIP, DOCK9, TYRO3, NKX2-2, COX5B, MARCKSL1, FBLIM1, SUMF2, PHPT1, CTU1, THUMPD2, LAMP1, RNF2, RPAP2, NPHP4, CD8A, CIP2A, RIMS1, PHYHIP, RAB14, ANO4, NXPE3, GNG12, CIRBP, GNA15, CHRNA3, HYAL3, NCKAP5, HADHA, DIPK1B, AGPAT1, ASAP1, DPT, MMP16, LOC728743, AJUBA, BCL2L2, SPAG5, DIS3L2, PLD1, PSMD1, SERPINE1, NCAN, APBB3, PRPF40A, TUSC1, WDR12, CMIP, PLEKHM1, ZNF345, ISLR2, CDC14A, ZFHX3, KRTDAP, CIMAP3, GAR1, ERBIN, GALNT12, ALMS1, APOLD1, PDS5A, OSBP, BDH1, SVEP1, RFLNB, PACS2, RNF111, QRFPR, TOX3, MSMO1, FRAT1, HBM, BRAT1, EPSTI1, SDCCAG8, COCH, TRHDE, PRKCZ, GPR85, DNAJC1, ZNF214, RUVBL1, ARK2C, MUC12, DLG4, HS6ST3, IGFBPL1, KPNA1, ENAH, ADRA2B, ABCA13, VHL, INAVA, KMT5B, POLR1H, FOXK1, FAF1, MINDY1, GPAT4, SRCIN1, EFCC1, DOT1L, C10orf90, GPR52, STEAP2, BCL11B, IMPDH1, TMEM131, FMO1, IGDCC3, SACK1C, TNRC6C, CMKLR1, ZC3H7B, MAPRE1, MPHOSPH6, CPEB4, SERF2, VEZF1, RNF19B, ENTPD1, USP43, LUC7L2, ARID3A, GNE, UBP1, FRMD4A, SUCLA2, SHANK3, FBXO30, RASA1, SEC22A, HNRNPA1, CCDC170, TNFRSF18, PLCB4, FBXL4, SWAP70, ERC2, NPBWR1, ACTN2, PRDM6, CRABP1, PDIA5, RAC1, HOMER2, DDAH1, CHODL, IRF5, PIGZ, ITPRID2, GJA3, PPP1R7, PEX13, RBP4, DAZAP1, RPN1, PAIP2B, TIPE3, MEX3B, TEKT5, FAM114A2, PARN, DKK3, ARB2A, CFAP97, ACP4, MB21D2, HNRNPA2B1, MCOLN3, TYRP1, PIP, TET1, SRP54, ANXA4, GIT2, NOD1, ERICH1, CPNE5, CGN, OAZ3, SDC1, ZNF83, PTPN13, RNF130, DUSP3, DYNC1I2, SLC25A30, ZC3H11A, JADE2, ROPN1L, ADAMTS6, KLHL6, PPP1R42, ACOT7, AUTS2, PARP4, OLAH, PRKD2, DNMT3L, RNFT2, NTNG2, GDF6, SH2D3A, AMPD1, EEF1AKMT3, BMAL2, PECR, PRKAG2, OSER1, EPAS1, DHRS1, SLC25A2, PRELID2, EGFL8, ITPRIP, KIF17, AOX1, ADAM23, TMEM116, LAMA2, SSTR1, IGFBP3, HRH2, ARMC2, MAPK12, FBN2, LYSMD1, IRS2, CCR10, RORA, CRTAC1, MARVELD3, JAZF1, ITGAL, HPCAL1, EPHA2
